Paper: PMC7317223 (part 1 of 2)
Source: Rummagene, which extracts columns of genes from supplementary tables. Genes are given as human symbols even where the study used another organism, and not in the table's order.

Column: mmc10.xls-Supplementary_Data_10-Supplementary_Data_10_Kruskal_Wallis_and_Nemenyi_test_results_of_Immune_inhibitors_in_the_three_Chinese_ESCC_subtypes_N_125
Genes (8): EDNRB, VEGFB, CD274, PDCD1LG2, CD276, LAG3, CTLA4, TNFRSF14

Column: mmc8.xls-Supplementary_Data_8-Supplementary_Data_8_Kruskal_Wallis_and_Nemenyi_test_results_of_TGFβ_WNT_and_cell_cycle-related_genes_in_the_Chines_ESCC_subtypes_N_125
Genes (24): MKI67, CCNA2, APC, TCF7, KIF20A, NCAPG, TGFBR1, CDH1, TGFB1, CCNB1, CDK2, AURKA, TGFB2, CDC25C, SMAD4, PRC1, CCND1, TPX2, PLK1, SKP2, AXIN1, CDK4, MYC, TGFBR2

Column: mmc1.xls-Supplementary_Data_1-Supplementary_Data_1_Genomic_profile_of_CU-ESCC_in_Xinjiang_China
Genes (15): THSD7A, PLCH2, PIK3CA, HECW1, PRKAG2, RBPJ, DOP1A, ADGB, DNAH5, LAMA1, FAT1, USP9Y, MIB2, TP53, NPIPA5

Column: mmc9.xls-Supplementary_Data_9-Supplementary_Data_9_Differential_expression_genes_between_paired_nontumor_and_tumor_in_Chinese_ESCC_patients_n_250
Genes (32): OCLN, CDK1, CDH11, MMP2, KIF20A, ITGB2, PLK1, LAMC1, TIMP1, PRC1, ALDH3A2, SKP2, NCAPG, CDH2, CDC25C, MKI67, PCNA, CDK4, CCNA2, VCAN, CDK2, KRT15, PPL, AURKA, JUP, CYP3A5, ADH7, TPX2, VIM, CYP2C18, CCND1, CCNB1

Column: mmc2.xls-Supplementary_Data_2-Supplementary_Data_2_81_differentially_expressed_genes_among_the_three_Chinese_ESCC_subtypes_n_125
Genes (81): CRNN, IL24, SERPINE1, MSRB3, NRG1, NIPAL4, SEMA3C, COL17A1, MUC4, LAMA3, MFAP4, FGFR1, POU3F1, DDR2, TMPRSS2, CCDC80, CAPN14, KRT78, KRT13, FN1, CXCL17, BNC1, CEACAM5, COL8A1, SPRR3, FABP5, LAMC2, TMPRSS11A, PSCA, PRSS27, KRT14, ITGBL1, SMOC2, ACTA2, KLK12, TMPRSS11E, KRT4, FUT6, CST6, CYP1B1, DAAM2, IL1A, PDLIM3, MGP, CPA4, C3, PODN, ZNF853, INHBA, FAM3B, RAMP1, RARRES2, ITGB6, CA2, CLCA4, FUT3, PMEPA1, TGFBI, FLRT3, MAL, GBP6, TMPRSS11D, MAP1B, FAM3D, PKDCC, TTC9, SLC6A11, CAV1, SFRP4, MT2A, TGM3, ATP13A4, SLIT2, SLC22A3, ISLR, CEACAM6, PLEK2, EMILIN1, IGFBP5, FBXO2, TIMP1

Column: mmc7.xls-Supplementary_Data_7-Unnamed_3
Genes (41): ATF4, SLC25A13, PET100, ITGA2B, ACTN1, COL9A2, DHRS9, ITGAL, DBF4, CDH5, PSMB1, CDK2, CDC27, PDCD6, AKR1A1, CXCL13, EDIL3, CDH2, RPE65, CYP2E1, SOCS4, CDH3, SLC19A1, PSME3, ACTA1, CYP2F1, SRGAP1, PLA2G4B, BSPH1, OSR1, UBE2E3, ATP6V1G1, EPHX2, SIX2, ITGA3, B3GNT4, JUN, COL3A1, GP1BA, RRS1, ADA

Column: mmc7.xls-Supplementary_Data_7-Unnamed_4
Genes (45): OSR1, TSPY10, HERPUD1, B3GNT2, DCN, CLDN7, BCAR1, EIF6, ITGA9, SLC25A15, E2F2, KPLCE, COL5A2, HDAC6, FGF1, TNNI2, CDH13, ARHGAP9, STUB1, BCL2L11, AKR1C4, YAP1, LAMC3, ADORA1, UBE2C, COL6A2, GATA5, ELK1, ITGA3, CDH3, CCNB1, AKR1A1, RDH13, UQCR10, TENM1, PSMC4, ENAM, CDH17, CHAF1A, PSMB1, CYP3A5, CYP2E1, PTGES3, MRTO4, PSMD14

Column: mmc7.xls-Supplementary_Data_7-Unnamed_5
Genes (46): MYL1, PARN, AKR1C4, CDKN1C, CDH4, PSMC4, CTNNB1, RDH13, SLC38A3, NOD1, FGF2, TRIM28, ADRA2A, CDH13, NDUFA5, DNAJB6, KDF1, PSMB11, IBSP, PHF20, UGT2B28, ADAM10, HGF, ACTN3, PIK3CB, COL4A4, TMEM97, ADH1A, KRTAP25-1, OPHN1, COL5A1, COL6A3, EDIL3, ALOX5, PSMB1, UBE2J2, LAMA3, ITGA2B, MGLL, YAP1, CDKN2B, RPSA, PRG4, PSMA4, ST3GAL6, ENG

Column: mmc7.xls-Supplementary_Data_7-Unnamed_6
Genes (46): TFDP1, GPNMB, PRG3, CDH5, ARHGEF5, TNNC1, KRTAP4-9, FBN1, DNM1L, CHKA, MMP25, IGSF8, CYP3A4, SPRY1, FGF8, GP1BB, PSMA8, EXOSC4, RRP9, LAMC2, PSMC4, SLC7A9, MUSK, KLK8, NCK2, CDK5, NPM1, FGF4, PARVA, CYP2U1, EGF, ADH4, CDKN2B, UBE2QL1, B4GALT1, COXFA4, PSME4, ARPC2, REG3G, CLDN19, PPIF, EPHX1, CD44, PSMA4, ADH1B, CYP4A11

Column: mmc7.xls-Supplementary_Data_7-Unnamed_7
Genes (48): FN1, HSP90B1, COL5A3, FBLN5, CDH6, SLC36A4, EREG, POLA2, DHRS9, GTSE1, ANAPC4, COL5A2, KDF1, CYP2J2, RDH13, UBE2F, CYP3A4, IBSP, CITED2, GSTP1, CD109, COL5A1, FGFR1, DCN, TNNC2, PSME4, PES1, CDH13, CDK4, ARHGAP10, CDK6, ARHGDIA, TRAP1, FGF7, CYP1A1, ADH1C, COL1A1, VCAN, RDH12, CEL, FBXL14, B3GNT5, DLG1, SPON1, KRTAP21-3, COL4A4, NUP88, CYP3A5

Column: mmc7.xls-Supplementary_Data_7-Unnamed_8
Genes (50): TJP1, SEMA3A, MNAT1, EFNB2, CDH7, CLCN2, RIDA, SORBS3, COL6A1, ADH4, CAPN1, FBLN5, XBP1, REG3G, FARP1, FBXL16, PPA2, FOXF1, GGT1, TFB2M, CD96, CDK6, DNAJA2, COL11A1, TNC, NID2, PSMC5, PRKD2, CXCL13, SLC15A4, TUBA3D, FN1, TAB1, TNN, UGT2B28, CUL1, RDH10, CYP1A2, GSTT2, FUT9, KRTAP9-7, ZNF593, CIB2, CBLC, UBE2U, FGF9, MYH3, CDH1, RDH8, COL4A4

Column: mmc7.xls-Supplementary_Data_7-Unnamed_9
Genes (50): FBXO39, BASP1, FGF7, EXOSC9, CDK5, ITGA7, SLC25A29, FOXC1, AKR1A1, COL9A3, CD44, KRTAP16-1, TUBB4B, CDH8, NMD3, LEFTY1, ARHGEF28, MYL11, CD226, ADH1A, COL9A2, ATP5MF, EXOSC5, LAMB1, CDK7, GSTT1, IGF1, PCBP4, ADH6, HSP90AA1, CYP1B1, CD109, FGFR1, AKR1C1, CYP3A4, COL6A3, HRG, PSMA4, POSTN, DHRS3, COL17A1, LAMA1, PLA2G3, PSME4, MSLN, PSME1, UBE2L5, FUT7, TNC, EPGN

Column: mmc7.xls-Supplementary_Data_7-Unnamed_10
Genes (52): GSTP1, FGL2, CDKN1B, TNNT3, NECTIN1, SERPINE1, EFNB2, COL9A2, LAMA3, SDAD1, ITGA6, KRTAP9-6, PPIE, CDK6, VWF, CDH9, FUT6, YAP1, RBL1, PSMC5, FGFR2, CD81, CDKN2A, CUL1, NDUFS7, ADH1B, GSTZ1, IBSP, PSMD5, HSPA5, APP, IPO4, CYP2C18, AMN1, AKR1C3, FGF10, UBE2S, AKR1C2, ESM1, HSPB1, UBE2D1, GIPC1, SLC43A2, CRKL, HEY1, CYP2A6, PSME1, LEFTY1, LYVE1, TLR6, BIRC3, ADH7

Column: mmc7.xls-Supplementary_Data_7-Unnamed_11
Genes (52): FUT5, PSMD5, SLC32A1, CDC14A, PPIH, RIOK2, HEYL, TNNT2, PTPRU, CDKN1B, FOXF1, LAMA1, HSPG2, CLDN9, KDR, NDUFAF4, GIPC1, NID1, PTGIS, STXBP4, ADH1C, MCM10, FBXL13, GSTT2, XIAP, PEMT, SPINT3, CYP2C18, CYP2A7, OLFM1, ADAMTS13, MT-CYB, COL23A1, PSMD8, CD96, UBE2T, ATF3, COL1A2, PSME1, KRTAP29-1, MUSK, ADAMTS8, RDH12, ERRFI1, PDGFB, NET1, SDR16C5, EMILIN1, ADH1B, ITGA8, DLC1, ALDH3A1

Column: mmc7.xls-Supplementary_Data_7-Unnamed_12
Genes (51): NOC4L, MAD2L2, VTN, ALOX12B, PRDX4, CTNS, CYP2A13, BCCIP, MSLN, USH1C, FBXW7, TNN, COMP, GSTT1, PSMC6, COL4A1, ADAMTS5, PLB1, CLGN, AKR7A3, EXOSC1, ICAM3, PSMC5, EREG, UBE2K, INTU, MCM2, MCF2, FERMT2, PSMD8, CHI3L1, TESK2, ADH1C, ADAMTS8, PSMD5, CCNE1, TIMP2, CDH3, FBXL7, ADH4, LAMA4, CASQ2, FUT4, ATP6V0A1, RBPJ, SPINT3, COL5A3, PLAT, GPC3, CYP2D6, CDH10

Column: mmc7.xls-Supplementary_Data_7-Unnamed_13
Genes (51): CDH11, SEMA6C, ADH1B, PSMA3, HSP90AB1, PSMC6, AKR1B1, MCM6, CDSN, EMILIN1, ADH4, TRIO, FGF7, PSME4, COL4A4, ITGA8, FSTL1, AURKA, MFAP3, THBS4, ADH5, ACTC1, CYP4F2, CCNH, PFDN6, SFN, FN1, PIK3R2, PPARGC1A, EXOSC5, FBLN5, IHH, SLC38A9, FUT3, COL7A1, COL4A2, RAN, AKR1C3, UBE2NL, CTHRC1, ADAMTS5, SLC19A2, CDKN2A, MYC, TGFBI, PSEN1, CYP1B1, ATP6V1G2, CYP2B6, CTNND1, ISL1

Column: mmc7.xls-Supplementary_Data_7-Unnamed_14
Genes (52): PODN, FUT2, ZFYVE28, ARHGEF12, RBL1, AKR1C8, TLL1, ABCE1, ATP6V0B, HAS2, CYP2C18, SLC36A2, SEMA6B, IGF1R, MTHFS, SMAD2, CDKN1A, PSMC1, FBXW11, NLRP3, CDH12, MET, PPIAL4H, YAP1, RDH10, STRAP, ITGB5, PSMA3, LMNA, FERMT2, ADH6, ANAPC5, CDH1, ITGA9, CIB1, MYOM1, GSTZ1, DLC1, CYP2C19, PSMD8, COL5A3, NID1, VCAN, RAPGEF1, FMO4, UBE2J1, EMILIN1, SRM, FGF10, PLAU, ASNS, ADH5

Column: mmc7.xls-Supplementary_Data_7-Unnamed_15
Genes (49): CCND2, PTGES2, PSMB5, PA2G4, ORC1, NISCH, STXBP4, LAMB1, ARFGAP1, CYP2C18, CCT7, SEMA4F, FUT1, AKR1B15, PSMC6, FBXO33, AWAT2, RPS15, SNX6, SORBS1, VCAN, SMAD3, ADH1C, CYP2C8, LRP5, GP9, DIAPH1, CDH13, IGFBP3, TESK2, COL4A4, SLC7A13, COL1A1, PSME1, PGLYRP2, LAMA5, COL9A1, EMILIN1, NOTCH1, PLEKHG6, SEC24B, PSMC1, UBE2D4, LIMA1, ADH7, DGAT2, ATP5PO, MYL4, IL17F

Column: mmc7.xls-Supplementary_Data_7-Unnamed_16
Genes (51): ITGB4, CDH15, RDH12, ADH1A, SHC1, PSMC5, ITGA11, COMP, INTU, REG3A, COL1A2, UBE2R2, ARHGAP6, ITGB5, MSX1, B4GAT1, MERTK, PSMA6, RB1, GNL3, SEMA4D, CCT4, TSC1, ADH1B, PSMA3, AHCYL1, COL9A3, TRIM16, CYP2C9, MYBPH, SLC36A1, CDH1, FBXL2, ADH4, SMAD4, COL4A1, VCL, PSMB5, SDR16C5, CIDEA, THBS4, CDC23, RDH8, MT-CO2, WFS1, POSTN, JAML, STRAP, ALOX15B, TGFBI, PGLYRP3

Column: mmc7.xls-Supplementary_Data_7-Unnamed_17
Genes (52): UBE2W, HPSE, MYH7, SEMA4B, TNC, NOLC1, PSMA6, BCO1, MYC, WWTR1, COL2A1, P2RX4, TGFB2, ADH5, MED1, PDGFRB, ALDH1A1, CYP2C18, MTHFD2, TXNIP, SHROOM2, SFN, IBSP, COL4A2, PSMD5, ORC6, NCF1, MT-CO1, SPARC, ARHGEF10L, XPO1, RDH11, SLC7A8, CCNA1, CDH17, PGF, APOA5, FBLN5, PSMC1, GCNT2, CCT2, VASN, PSME2, PLB1, ITGAE, SRPRB, MDM2, CYP2S1, COL3A1, IL17F, ITGB1, ALOX15

Column: mmc7.xls-Supplementary_Data_7-Unnamed_18
Genes (50): PSMB5, B3GNT3, HAS2, UBE2Q1, PSMD8, CYP1B1, CDKN2D, CYP2D7, DNAJB9, GSTO1, CIB1, JMJD7-PLA2G4B, COL7A1, CDH18, PSME2, MSX1, ADH1C, WDR43, NECTIN3, ATP6AP1, SEMA3C, MYH8, LUM, COL4A3, ADAM17, ALDH1A3, COL5A1, NOXA1, COL9A2, LAMA1, LRG1, ARHGEF15, CD36, MIOX, SPINK5, PSME1, LYVE1, ITGA7, LTV1, RDH10, ERN2, PRKD1, PARVG, PSMA7, CIDEA, COL16A1, STAT1, NFIB, COL3A1, SLC7A11

Column: mmc7.xls-Supplementary_Data_7-Unnamed_19
Genes (50): RDH10, ALDH1L1, AKR1B10, COL5A1, SLURP1, ADH4, TRIOBP, CCT6B, PSMA7, IRF6, CDC25A, CYP2D6, MSX2, ACTN2, TSPYL2, B3GALT5, PDGFA, ROCK1, PSMC6, AGR2, LGMN, CYP26A1, TGFB1, LAMC1, COX8C, FERMT2, NECTIN2, CDC45, RABEPK, WFIKKN1, ICAM1, LAMA4, TGFA, FLOT1, ADH1A, SOS1, SLC17A8, COL4A1, FBXL3, VASN, LTBP1, BIRC6, MYO9B, DDX17, FBLN7, CHAD, CYP27C1, PSMA6, PSMD10, PLA2G6

Column: mmc7.xls-Supplementary_Data_7-Unnamed_20
Genes (50): MYC, PKP3, NFYA, PTK2, MT-CO3, ARHGEF10, UGT2B11, ABO, PLA2G2E, MAD2L2, GSTA5, UBE2O, OLFM4, LOX, ITGAV, PRRX1, LAMA1, TNNI1, CDKN2A, CCT8, PSMD7, COL16A1, CYP2E1, RDH14, KRT2, ADH5, WFIKKN2, CLPX, CDC6, CLDN14, PDPN, COL11A1, ELN, PSMD10, PTPRS, NOP16, LRG1, PSMA3, SLC36A3, SMOC2, ITGA6, GP5, RDH8, SPP1, ADAMTS13, PSME2, COL4A2, CYP11A1, TSG101, PTPRK

Column: mmc7.xls-Supplementary_Data_7-Unnamed_21
Genes (48): THBS1, PTPRC, MMP24, CYP46A1, WFIKKN1, ITGA5, VTN, EMILIN1, PSMA2, CYP2F1, PIK3CA, PSMD7, B4GALT3, UBE2Z, REG3G, COMP, PSMC1, CTNNBIP1, COL4A3, OVOL2, CCND1, MGST2, ABR, MYL7, COX5B, CHMP6, SPR, CYP2C9, DLL3, NOS3, LAMC2, CALR, RDH11, CRYAB, NUDC, HSPG2, COL1A2, COL9A3, LAMC3, SORBS1, GSTO1, PSMD5, FBXO2, TUBB1, PLA2G10, CYP11B1, FASTKD4, KRT71

Column: mmc7.xls-Supplementary_Data_7-Unnamed_22
Genes (50): COL3A1, PSMB5, SERPINE1, PTGES3, PLA2G2A, COL13A1, COL23A1, VPS25, ITGB1, ADH1A, COL4A4, MCF2L, OCA2, PLEKHA7, CDKN2C, AKR1D1, KHSRP, COX4I1, B4GALT2, THY1, TAF1, SRSF6, REG3A, TMSB4X, CYP2J2, MADCAM1, PTN, FAM107A, SGCG, CCN2, PSMA7, PDPN, CYP11B2, FLT1, CFL1, FBXL6, COL6A2, AWAT2, NOTCH1, WFIKKN2, THBS4, DDX18, MGST1, JAK2, PSMD3, BCO1, CCNE1, ME3, PLG, TMC1

Column: mmc7.xls-Supplementary_Data_7-Unnamed_23
Genes (51): KRT74, FMO1, PSMA6, PSMA2, LEF1, CYP26C1, KCNAB1, COL1A1, RETSAT, FBXW4, DNAJC3, ARHGEF3, TAGLN, CCND3, VASP, THBS2, LAMA3, CXADR, PLCG1, GSTA5, SRSF10, CYP4A11, ITGA2, FLT4, MAPRE1, PSMD11, POSTN, PLA2G4A, ASPN, SIX2, COL4A5, UBE2A, HRC, ABL1, ATP6V0A4, VEGFA, ITGA4, FBXL5, NIP7, DEFB118, BCL11B, PRDX3, SLC38A2, NCK2, DUSP15, DENND6A, WNT16, COMP, ST3GAL4, ICAM4, AWAT2

Column: mmc7.xls-Supplementary_Data_7-Unnamed_24
Genes (51): COL4A6, B4GALT4, FMO2, ICAM5, AKT1, ACVR1C, TMEM100, AKR1E2, PSME2, UBE2B, DMP1, COL7A1, LAMC2, SLC6A20, HPSE, E2F1, WDR74, ITGB1, COL1A2, ITGA3, MGST2, FAAH2, CCR7, CDC7, PSMD10, SDS, EGFLAM, PSMD3, FBXL4, CYP2C19, PLAUR, FGF18, PPARD, SHH, KRT40, STRAP, CLPX, AKR1C1, AKR1B10, RHOA, SNAI2, COL4A3, EXOSC2, STAT5A, ATP12A, CDHR3, PLA2G5, PSMD9, ZGPAT, COL1A1, TNNT1

Column: mmc7.xls-Supplementary_Data_7-Unnamed_25
Genes (51): PSMD11, SLC66A1, MGST3, RELN, COL3A1, MT-ATP6, PTGS2, VASN, FBXO9, PSMD7, UBE2D1, PSMD14, NOP14, ECM2, MED1, RDH14, LYVE1, PSMA7, AWAT1, ACER1, AKR1C4, DES, LOXL2, TBX20, AAMP, ZFP36L1, MGST1, BYSL, COL11A1, LAMB2, CBL, COMP, ARHGDIG, AKR1C2, ST3GAL3, KCNAB2, FGF16, VTN, COL5A1, WHAMM, ZYX, SHOX2, CDK1, PSMD8, FER, CD109, CYP2C8, COL2A1, PTPN12, RUVBL2, ITGA2B

Column: mmc7.xls-Supplementary_Data_7-Unnamed_26
Genes (50): AFG3L2, SLC25A38, SDR16C5, ITGB8, SIX1, B3GALT2, NUDT5, FERMT2, ATF6, ARHGEF1, AKT2, COL1A1, TUBB4A, COL5A2, CREB1, KLF9, FERMT1, COL17A1, COL3A1, PLA2G12B, RPTN, MYOZ1, COL5A1, ACTA1, FBXO6, S1PR3, AKR7A2, CBLB, ITGA7, HSPD1, SEMA5A, PSMD9, MT-ATP8, EPHX2, COL9A1, ACTN4, MGST3, FMO3, COL4A5, HAPLN1, COL18A1, COL4A2, CYP2B6, UBE2D2, COL6A2, RBP4, PSMD10, PSMF1, MCM5, CDH20

Column: mmc7.xls-Supplementary_Data_7-Unnamed_27
Genes (48): TGM1, CREBBP, UGT2A3, FAAH, COL13A1, PSMD7, DNAJB4, LAMA4, PTGS1, GPRC5A, UBE2D3, OSR1, HYOU1, GSTA3, TRIOBP, COL4A1, PRKD1, KDF1, KRAS, ICAM2, ALDH1A1, ATP5PD, RYR1, FBXO4, ITGA5, DUSP15, RDH5, CHIT1, ACTA2, ACTN1, PLK4, POLE2, ITGAV, VAV1, ITGA10, COL6A1, CDH19, CDKN1B, LAMC2, SLC38A7, CLDN4, B3GALT1, AKR1C3, FGFBP3, EGFR, PSMB2, PSMA2, BMP2

Column: mmc7.xls-Supplementary_Data_7-Unnamed_28
Genes (47): ST8SIA1, PSMD3, CADM3, LAYN, AMER1, BMP4, COL1A1, CYP2A13, PARP1, NDUFA2, ADAMTS13, SLC7A10, REG3G, RGCC, MYL12A, SAT2, PDGFRA, PSMD14, ACVR1C, DAGLB, RPE65, BCR, NOP2, DHRS3, SPARC, UBE2E1, COL5A1, PSMC6, EXOC4, EMP2, SEM1, NEURL1, COL6A2, THBS2, COL4A5, COL16A1, VDR, SLURP1, CSRP3, FBXW5, FZR1, PLA2G4B, ALDH2, RRP9, CDC37, P4HA2, GSTM1

Column: mmc7.xls-Supplementary_Data_7-Unnamed_29
Genes (43): LAMA2, PPAN, COL4A2, COL4A6, UGT1A4, LAMB2, UGT2B11, CDK2, CD109, FBXL12, TTR, GATA5, ZFP36, COL6A3, PSMA1, SOCS5, PSMA3, NOP56, ADAM12, SLC17A7, PARK7, VAV2, FOXA1, PSMA2, DAB2, UBE2E2, COL17A1, COL16A1, BMP7, ITGA3, HAPLN3, PSMD11, NTN4, FAP, ALDH1B1, VTN, ROBO1, NDUFA3, EMILIN1, ITGB6, CLN3, PTCH1, PLA2G2F

Column: mmc7.xls-Supplementary_Data_7-Unnamed_30
Genes (43): FBN1, CXXC1, NOP56, DEF6, FOXA2, PNPLA4, UBE2G1, PSMC1, NF2, CALR3, ITGA11, THBS1, PSMD3, CYP2C9, EID2, COL5A2, CSF1, ALOX12, CYP3A7, ALDH1A3, SLC17A6, ATP2A1, VCAN, POPDC1, CREB1, GSC, KRTAP13-1, ROBO2, LAMB3, DMAC2, PSMD9, NDUFA1, COL7A1, ICAM3, FN1, NNMT, PTPRK, SLC46A1, CDKN1A, VWF, PSME3, BMPR1A, EPPK1

Column: mmc7.xls-Supplementary_Data_7-Unnamed_31
Genes (45): PSMB7, UBE2G2, KRT72, HSPB6, FCER2, FMO5, BMP2, OTOA, GSTA4, TPM1, CORO1A, RCL1, SLC1A1, PSMF1, OVOL2, PSMD14, IGFBP1, COL8A1, PSMB5, CREBBP, CYP2C9, SMO, SLC52A3, LAMC1, CASK, NCAN, B4GALT1, NEXMIF, NAPEPLD, ALOX12B, COL4A6, COL9A1, DGAT2, SV2C, PSMD11, UGT1A1, CAPN6, TNR, DACT3, COL2A1, OBSCN, DNM2, SPP1, CKM, FBXW7

Column: mmc7.xls-Supplementary_Data_7-Unnamed_32
Genes (46): ITGA1, FBLN1, SOX9, UQCRQ, COL8A2, FAM107A, ALOX15, TUBA1B, NEXN, UBE2H, COL18A1, SRSF6, ALDH3A2, KRT80, CTRC, EPCAM, NKX2-5, CRK, COL7A1, CYP2C19, TGFB3, PSMB2, GPX7, AKAP13, DAND5, ANAPC15, GRPEL2, GSTA4, SLC1A2, LAMA4, SVIL, BMP5, NPM1, FGF1, PSMB6, FURIN, TP63, CDH2, CNOT4, AKR1C3, COL2A1, CCN2, UGT1A3, RTN4RL1, PSMA6, FBXL8

Column: mmc7.xls-Supplementary_Data_7-Unnamed_33
Genes (43): KRT25, GSTM4, CCN2, PSMD9, CDH6, ARAP3, NUDCD2, LAMA5, CTNNB1, PSMA5, CYP2C19, ITGB6, CRKL, ATP6V1H, COL9A1, BCL11B, BMP7, GRB7, ITGA8, GPX6, FBXO48, FLCN, AKR1B1, CYP2U1, SLC1A3, COL3A1, FGF2, LAMC1, CDKN1A, DEFB118, CYP26B1, AFDN, DGAT1, AIMP2, STAT1, DCP2, SEM1, MYOM2, TNN, MMP2, UBE2I, PSME2, ALOX15B

Column: mmc7.xls-Supplementary_Data_7-Unnamed_34
Genes (42): SRSF12, LAMB1, RPS27A, COL6A1, MYBL2, FBXO5, CCR7, DSG4, RRP12, MYL6B, COL9A2, CYP2C8, TBX1, GSTM4, PARP1, ALDH1A2, DKK3, FN1, ARHGEF25, PLG, ENG, BMPR1A, SDSL, CEACAM1, ITGA4, GLIPR2, DHRS9, ADAM15, COL11A1, ATP5F1D, UBE2L3, CYP2C19, SNAI2, PSMF1, FMOD, FREM1, PSMA1, HPGDS, SLC1A4, LIPI, PDIA6, COL4A1

Column: mmc7.xls-Supplementary_Data_7-Unnamed_35
Genes (43): SKP1, COL4A3, AAMP, PSMA2, UBC, PTK2, THBS1, CTSG, COL6A2, FN1, AGRN, ATP6V0D1, SNAI2, DAB2IP, SERPINF2, UBE2N, CYP2C8, DAG1, PSMA7, WHAMM, PAK6, COL9A3, SLC1A5, PSME3, CYP2S1, TPM2, HTRA4, GSTM3, LRAT, CX3CR1, GPD1, UGT1A10, COL5A3, CSTA, PSMB2, CHRNB2, LHPP, PPRC1, DLC1, ADAM2, ZFP36L1, ZEB1, MATN4

Column: mmc7.xls-Supplementary_Data_7-Unnamed_36
Genes (44): NPNT, GSTM3, KLF9, VCAM1, SNAI1, UBE2V1, MYL2, ATP6V0D2, PTK6, COL10A1, SLC25A25, PSMA8, DGAT1, CRYAA, DAB2, PNPLA8, RDH10, EP300, COL1A1, CDHR2, PREB, CYP2B6, TGFBR2, PDGFC, CCNA1, PSMD14, SLC1A6, LELP1, SPP1, DAPK3, CBR1, CCDC80, TUBA4A, DHRS3, ARHGEF17, PIK3R5, TCOF1, PSEN1, PSMA3, FAP, COL4A2, HADH, NCAN, GPD2

Column: mmc7.xls-Supplementary_Data_7-Unnamed_37
Genes (41): CAPN2, E2F1, STRC, EGFL6, DCN, COL3A1, CKMT2, SEC31A, PLA2G4A, CDC20, CDH26, SLC1A7, PIK3R1, FBN1, CYP2B6, COL5A1, GDPD1, EID2, COL11A1, PSMA4, BGN, MDM2, COX7A2L, PSMD4, UGT1A8, UBE2V2, SOX9, DAB2, TGM1, ARHGAP35, GSTM2, COL4A4, SEM1, COL10A1, CTNNB1, VEGFA, LAMB3, CKB, MCM5, CRYAB, CD14

Column: mmc7.xls-Supplementary_Data_7-Unnamed_38
Genes (43): GSTM2, MAPK3, EMID1, ITGB3, DLX1, WNT2, COL11A2, UBE3B, GOSR2, PSMD10, SLC3A1, LAMB4, BIN1, PSMB4, DAG1, ITGB1BP2, NEK2, CBR3, UGT1A7, KDR, UGT2A3, VDR, CYP27C1, TBX2, ATP5MC3, ARAP1, PSMA1, SERPINH1, ADAMTS15, COL19A1, FBN2, HK2, DNAJB8, JAG1, LAMA5, CDH24, PSMB7, PSMA5, RASA1, CKM, CLDN11, CTSK, COL3A1

Column: mmc7.xls-Supplementary_Data_7-Unnamed_39
Genes (43): RDH8, CYP2U1, CDH4, CDH22, CTSL, ZFP36, WNT5A, COL8A1, CKMT1B, COL5A1, ITGB5, TP53, PSMA6, ATP6V1C2, MYH1, COL12A1, CDK2, ECM2, FSTL1, DNM2, UGT1A6, ITGB4, NCK1, FLNC, MATN3, SLC6A7, SERP1, TOR1A, ACAN, DDX5, SNW1, UGT2A3, UBE2L6, ARHGEF2, ACTC1, CBX3, PSME3, THBS1, GFAP, POLA1, UGT1A4, PSMC2, PTGDS

Column: mmc7.xls-Supplementary_Data_7-Unnamed_40
Genes (42): ATP5MC2, PSMB6, DUSP3, DSPP, CTSV, UBE2Q2, ALDH1A1, PLOD1, ADCYAP1, PSMF1, PLA2G1B, COL6A3, IRS1, ERN1, JAG1, COL13A1, PSMA7, NFYB, RDH11, ARHGAP4, WNT5A, EPPK1, RELN, FLNA, ITGA11, WNT11, CCNB1, CYP2A13, BCAN, OMA1, TGFB2, PSMD7, UGT1A1, PTGIS, DPYSL3, SLC6A9, PLK1, ENO3, PEG10, POSTN, ANGPTL3, COL4A2

Column: mmc7.xls-Supplementary_Data_7-Unnamed_41
Genes (42): FMOD, FLII, GDE1, COL1A2, PSMB2, FAT4, LRP4, SLC7A1, CASK, TGFBR1, ITGB5, ITGA7, COL15A1, PSMB7, UGT1A4, LTA4H, CYP27B1, COL16A1, CYP3A7, RETSAT, FLNB, NHP2, EDN1, ATP5MC1, ARHGEF11, STAT6, EDA, EPYC, RBL2, PSMD6, SORBS3, UBE3C, THY1, ITGAE, PSMB1, ADAM19, PHB1, NRG1, PSMA5, PTGS1, SCAP, CKMT2

Column: mmc7.xls-Supplementary_Data_7-Unnamed_42
Genes (42): SPP1, ANXA7, DAND5, FXYD1, RDH12, COL16A1, CCT5, MCM4, DCTN1, CLDN8, COL17A1, COL4A2, EFNA5, BCO1, PSMB2, PTGES, STRC, ARHGEF18, PPP2CB, PTGS2, COP1, SLC7A2, WNT3A, THBS1, MYL2, TUBB2A, ATP5PB, CDC34, HBEGF, CRK, DCHS1, PSMC3, NGEF, SEM1, ITGB6, TGFBR2, UGT1A3, LAMC2, CYP2R1, TP63, UGT1A1, EDN3

Column: mmc7.xls-Supplementary_Data_7-Unnamed_43
Genes (41): MCM4, CEACAM6, LAMA3, LRAT, UBB, ECM2, EGFLAM, PPM1F, KRT28, CDK4, FLCN, CYP3A7, HMGB1, PSMB3, EVL, ITGB7, COL3A1, PSMA1, TUBB2B, ALOXE3, ADH1A, MDN1, SLC7A5, ITGA11, CHRD, ATP5F1E, RPS27A, EDNRA, ACTG2, ITGA7, GPX5, FNTA, MYLK, TNC, TPM3, EMP2, COL17A1, SLC25A22, GSTM5, ARHGAP8, WNT4

Column: mmc7.xls-Supplementary_Data_7-Unnamed_44
Genes (41): CSPG4, STAT3, CDH1, COX5A, PSMD1, SPRR4, RETSAT, RDH11, GPX1, ARHGDIB, ELANE, CTTN, COL19A1, DUSP2, CCNA2, DMD, TP53, TWIST1, NUDCD3, NOXO1, COL26A1, CDC16, SLC7A5, IBSP, ADAMTS2, ITGAV, SIRT1, UGT1A10, CLDN15, MYL5, TFPI2, ENG, UGT1A3, CCNE1, EDNRB, PSMB4, IRS2, LAMC1, CYP4F12, LAMC2, SSR1

Column: mmc7.xls-Supplementary_Data_7-Unnamed_45
Genes (39): PIP5K1C, GSTM5, DMTN, PSME3, NID2, SLC38A1, AIPL1, PSMD2, PSMB6, TCIRG1, ADH1B, COL2A1, FOLR1, ICAM1, ARHGAP5, TBXAS1, EFNA1, CYP4A22, FOXP2, UGT1A8, CDKN2A, LIPH, ITGAV, EDEM1, COMP, MYBBP1A, CRK, FGA, MMP2, AKT2, THBS3, UGT1A5, PSMB5, PECR, DNASE1L2, COL4A3, WNT5A, IGFBP3, HTRA4

Column: mmc7.xls-Supplementary_Data_7-Unnamed_46
Genes (39): PSMB6, DAGLA, LUM, EPHA1, EFNB1, UGT1A7, MET, CYP2A6, ENG, ITGB5, PSMA5, NECTIN4, GPX2, COL6A1, COL2A1, UTP20, DNAJB5, CRKL, ATM, OTOL1, ITGB1, ECT2, EDC4, JAG1, PPP2R1A, CCNA1, FOS, ADH1C, ICAM2, UQCRHL, THBS3, PAK2, CHRNB1, HAND2, UGT1A10, NID2, WNT11, EP300, ACSS2

Column: mmc7.xls-Supplementary_Data_7-Unnamed_47
Genes (40): JAM3, DSC1, CSF1, ATP4B, LEMD3, ERLEC1, LAMB3, PHF14, DCHS1, ADH4, LTBP4, PTGES2, TMEM184A, UGT1A8, GSTA1, PRMT3, DAND5, ARHGEF18, MMP3, CYP2A7, MYL10, ICAM3, FBN1, RPS27A, CHEK1, COL6A6, CCNB1, PDGFD, GPX3, EIF2AK3, SPEG, CDK6, LUM, PSMD13, SLC25A18, AKR1B10, EPHA3, PSMB7, ITGB7, LAMB2

Column: mmc7.xls-Supplementary_Data_7-Unnamed_48
Genes (37): RPA3, ICAM4, PSMB7, FAM89B, UGT1A7, PSMB8, PSMD12, FBN1, FARSA, RDH14, TAPT1, CYP4A22, FBN2, ADH5, UBC, HTRA2, COL6A5, SLC25A2, WNT3A, PLA2G10, ITGAX, UGT1A6, BIRC2, DSC2, OTOA, PTK2B, CDH11, VAV3, VIM, EXTL2, ICAM1, HAPLN1, FHL1, ATP6V1D, GPX4, SPP1, MTHFD2

Column: mmc7.xls-Supplementary_Data_7-Unnamed_49
Genes (37): ACVR1, CCN2, SRPRA, F2, FSHB, MUC17, CYP4F2, LAMB3, GSTA1, OPA1, COL6A1, DHRS4, CYP4F3, RANBP3L, IGF1, MAP3K6, LOXL1, COL11A1, MDK, PSMA8, PPIL6, SLC7A3, ANAPC11, STAT5B, GSTA2, PSMB9, P3H2, PSMA2, FGFR2, ADH6, ATP4A, TUBA3E, ITGB4, RBP4, FGA, ACTN3, DSC3

Column: mmc7.xls-Supplementary_Data_7-Unnamed_50
Genes (37): ADH7, PLA2G4E, UGT1A6, LAMC3, PLA2G4C, NOLC1, COL6A2, LAS1L, TCAP, FGB, DSG1, ENG, ALDH3A1, FBLN5, RASA1, PSMA8, FN1, RDH5, SLC43A1, PSMD3, APCS, F11, LAMB1, FUT8, PSMB8, LAMC1, PSMB6, PSMD4, CTNNB1, SNW1, NOG, HRAS, ATP5F1A, CYP1A1, VCAN, PSMB10, IGF2

Column: mmc7.xls-Supplementary_Data_7-Unnamed_51
Genes (38): ACVRL1, APP, ATP5PF, PSMB4, AKT2, ITGA1, DSG2, PUS1, COL11A2, CCDC80, AKR1C3, SLC25A12, CYP1A2, CHADL, LTC4S, FGG, ERN1, CCNB2, REST, EPHA3, PSMB10, UGT1A5, ITGA6, DNAJB2, MAOB, GRB2, PEG10, FBN1, COMT, PSMD11, MYLK, HSPG2, PSMC1, COL1A1, PSMA5, CCN1, COL12A1, NPNT

Column: mmc7.xls-Supplementary_Data_7-Unnamed_52
Genes (36): RPS27A, UBA52, SBSPON, DNAJA1, ELN, FMOD, GGT6, DSG3, CMA1, PTPN11, TMEM8B, HSPE1, ADH7, THBS3, HSPG2, FKBP14, RPE65, PSMC2, USF3, FREM1, MYL3, CCND1, CBR1, ATP5ME, VEGFA, BAMBI, PSMD4, GSTK1, IL1B, CPN1, LAMA4, ITGA10, SLC7A7, GSTA2, FGF1, NID2

Column: mmc7.xls-Supplementary_Data_7-Unnamed_53
Genes (35): SLC7A6, PSMC3, ARHGEF18, BMP2, ITGAV, LAMA5, ZNF451, ADH6, ZBTB17, GGT7, MAOA, PSMB11, CPS1, ITGA9, ZNF385A, ITGA11, SDHA, HSPA1A, LAMA3, PTGES, ERBB3, FGF2, CDH11, CAPN3, DAG1, PSMB4, PSMD9, ILK, CCNA2, SLC29A2, DSP, PYGM, DCN, AKR1C2, THBS2

Column: mmc7.xls-Supplementary_Data_7-Unnamed_54
Genes (36): SLC6A5, PXDNL, KRT24, DAPK3, AKR1C1, COL4A6, AOX1, FNTA, ERBB4, HAPLN1, RSU1, PSMC4, COL9A3, COL4A1, PSMB9, COL8A1, ATP6V1A, HSPA1B, APPL1, WIPI1, PSMD6, BMP5, FGF4, GGT5, LIMCH1, THBS1, DCTPP1, PSMC2, UGT2A1, AEBP1, SKP2, LDB3, LAMB1, COMP, ITGA2, CDKN1B

Column: mmc7.xls-Supplementary_Data_7-Unnamed_55
Genes (36): COL22A1, EZH2, PSMC5, FBXO5, YIF1A, ALDH3A1, VWF, NCAM1, COX6A2, COL1A2, LAMA5, SIRT1, TGFB2, UBC, FGF7, PSMB3, ATP6V1E1, CLASP2, SPOCK1, CDC25A, CARNMT1, ALDH1A2, SUPV3L1, ITGA3, BMP6, HPGDS, LRRC32, PSMD6, ITGB1, COL4A5, ICAM1, SLC38A5, CYP1A1, HSPA1L, KRT78, STRC

Column: mmc7.xls-Supplementary_Data_7-Unnamed_56
Genes (34): SRC, FGB, CLDN18, TLL2, SORD, FABP3, SFXN1, DMP1, EPHA2, CLASP1, MCM3, TTR, ANAPC1, BMP1, COXFA4L2, ITGA5, PARP1, FGF9, HSPA2, FOLR1, JAM2, RBM24, UGT1A5, PSMC6, CCL2, ACAN, GCNT2, ITGB1, PLA2G2C, PSMC3, ZYX, ADH7, ITGA10, CYP3A43

Column: mmc7.xls-Supplementary_Data_7-Unnamed_57
Genes (34): GTF2F1, SEMA3D, E2F3, CYP1A2, GP6, BUB3, PNPLA4, FOS, MYL7, ATP6V1B2, MSTN, FN1, PTGDS, DSPP, COL6A3, ITGAD, MADCAM1, DNM2, HSPA5, CTBS, IBSP, DPT, IL32, UBB, PDGFA, LCE4A, GSTK1, IMP4, ITGAV, PLK1, PSMD1, FGF10, DHRS4L2, DKC1

Column: mmc7.xls-Supplementary_Data_7-Unnamed_58
Genes (34): ITGB5, MACF1, F11R, HSPA6, DSPP, TGM2, CYP1B1, MMP11, PSMD2, RDH16, LAMA3, CERS3, EIF4EBP1, TUBA1A, LEMD3, DMP1, CYP2A6, GDF9, PSMD1, FGF8, COL5A2, GRWD1, ATP6V1B1, DOCK1, ITGB1, CTNS, FGFR1, PLA2G2D, GMNN, ITGA8, ACSS1, VTN, TSC1, PSMA8

Column: mmc7.xls-Supplementary_Data_7-Unnamed_59
Genes (32): CCND3, ECM1, PDGFD, ADH6, LAMC2, PDGFB, TUBA1C, LAMB4, PSMD2, DGAT2, PSMD3, AANAT, UNG, CHRNA1, JAG1, EIF4A1, ERCC2, PLA2G12A, FGFR2, FAM89B, TIMP1, GDF10, CYP2A7, F13A1, UGT1A9, FGF9, COL6A6, ATP6V1C1, ACAN, BUB1B, CORO1C, ITGB2

Column: mmc7.xls-Supplementary_Data_7-Unnamed_60
Genes (33): CTSG, FSHB, HSPA8, EREG, MPHOSPH10, ITGA2, CBR4, RDH5, ITGA5, AMHR2, PSMD4, ATP6V0C, TBXAS1, PPP1R12A, ELN, FGFR4, ADH7, CTRB1, NRAP, SSPN, ECM2, ABL1, QSOX1, FGF10, NRAS, EIF2S1, CDK1, MATN1, CCNE2, UGT2A1, ITGB3, SKP1, TNR

Column: mmc7.xls-Supplementary_Data_7-Unnamed_61
Genes (31): VCAM1, FUT8, CTSH, PPP2CA, NPNT, ALDH1A3, COX10, CYP1A2, FGFR1, STAB1, AKR7A2, ITGB4, CD47, CTNNA1, TATDN2, PSMD5, UGT2B10, COL3A1, LAMB2, COL6A3, HSPA9, MMP9, BAD, TIMP3, FBLN1, ERCC3, CHEK2, UBB, DUSP3, DKK3, PSMB4

Column: mmc7.xls-Supplementary_Data_7-Unnamed_62
Genes (31): PSMD13, UGT2B7, ALDH3B1, JAM2, SULF1, BMP7, SNED1, EVPL, CD99, KCNH1, COL6A3, ADH6, COX8A, SV2A, ITGB5, TFDP2, FGFR2, ACTN4, GLG1, ITGA2, FBLN2, PSMC2, PSMD1, EDA, CYBA, AKR1C3, HSP90AA1, PSMD7, FYN, VCAM1, XPOT

Column: mmc7.xls-Supplementary_Data_7-Unnamed_63
Genes (30): PSMD14, ACTN1, TIMM10B, GOT1, FGG, PSMD2, NPNT, FOXF1, LSM4, PSMD8, ITGA2, CYBB, CD44, CCN1, EFNA1, DGAT1, COL20A1, ALDH3B2, PSMD6, FBN1, ITGB6, UGT2A1, EZH2, GJA5, COL1A2, PSMD12, FSCN1, FN1, PNPLA4, COX7C

Column: mmc7.xls-Supplementary_Data_7-Unnamed_64
Genes (30): DEFB106A, MAPK9, ITGB7, ALDH1A3, ALDH1A2, CYP1A1, COL1A2, PSMD9, POLE4, GREM1, EFNA5, BAMBI, EDIL3, MYF6, COL16A1, TNXB, SDHD, TUBB6, LAMA1, LRTOMT, DAG1, FOXF2, MAD2L1, CYP3A43, FBN2, CHAC1, ITGA6, BCL9L, MDM4, UGT2B4

Column: mmc7.xls-Supplementary_Data_7-Unnamed_65
Genes (31): CACNA1H, UGT1A9, PSMB8, CYP1A2, EFEMP1, FOXC1, GNAI2, PSMD10, COL3A1, ABI3BP, HIPK2, SDHB, TUBAL3, COL11A2, UGT2B17, TIMP1, LYPD3, MXRA5, MYH2, TNXB, ANAPC10, CALD1, ORC2, UNC13D, JAM3, MAPK10, STC2, ITGB8, FGFR1, ALDH3B1, HSP90AB1

Column: mmc7.xls-Supplementary_Data_7-Unnamed_66
Genes (30): FOXC1, MAPK12, KDR, SDHC, COL4A3, EMP2, ANGPTL3, TNC, PSMD11, AOC1, FOXD1, TUBA8, ZNF451, MAP2K1, LRAT, MAGEE1, DHDH, UGT2B15, PSMB10, FGA, TGFBI, CYP2A6, MMP15, FBN1, PTTG1, ONECUT1, PDIA5, ORC4, LAMA3, ALDH3B2

Column: mmc7.xls-Supplementary_Data_7-Unnamed_67
Genes (30): HSPD1, CLASP2, PGAM2, PALS1, ATP6V1G3, LAMA5, PALLD, PSMD13, LAMB2, UBA52, SUSD5, HPGD, LAMA2, HDAC1, RASGRF1, PSMC3, ITGA8, GSTO2, CTTN, CYP2A7, COL3A1, CAPN15, FGB, APPL1, FBLN1, GPM6B, PSMD12, CYP3A43, DHRS3, NABP1

Column: mmc7.xls-Supplementary_Data_7-Unnamed_68
Genes (29): PSMB11, LAMB2, COX7B, UGT2B10, PHLDB1, JUP, COL6A5, DMTN, MYOG, SDC3, ILK, LRRC32, SGCB, PSMD13, FGG, COL4A3, TGFB1, AKT3, UGT1A9, HSPA1A, TUBB4B, HSPE1, PLA2G2D, NPNT, BTRC, EXPH5, LSM1, CYP2A13, LYPD5

Column: mmc7.xls-Supplementary_Data_7-Unnamed_69
Genes (28): ECM1, ITGB8, COX7A1, HSPA5, FLG, RPA2, ANAPC16, LCP1, PSME1, POFUT2, SDAD1, GSK3B, ACTN2, RAPGEF1, CYP2B6, ITGAM, UGT2B7, PCOLCE2, DNAJB1, NID2, GSTO2, PSMD12, ICAM4, EPHA1, PSMB9, DAG1, MYH4, GCNT2

Column: mmc7.xls-Supplementary_Data_7-Unnamed_70
Genes (27): PLK1, PSMB3, RHOD, ICAM5, GRB2, MSTN, ITGA6, LGALS8, HSP90AB1, CLASP1, LAMA2, AEBP1, COX7A2, FLNB, PSME2, INSIG1, DNAJC4, UGT2B10, MMRN1, FGG, CYP2C19, EPHA3, EIF4A2, UGT2B4, TUBA3C, CCND2, BGN

Column: mmc7.xls-Supplementary_Data_7-Unnamed_71
Genes (27): ONECUT1, CYP2C8, CDKN2C, KAZN, EIF4E, ANGPTL3, GDF9, UGT2B17, LAYN, UBE2E1, COX6C, FMOD, DNAJB13, PSMB8, PPP1CC, LYN, FN1, PTPRS, FBXW4, FSTL3, ID1, HBEGF, ITGA2, EPHB1, COL4A1, FGA, UGT2B7

Column: mmc7.xls-Supplementary_Data_7-Unnamed_72
Genes (26): PPP1CB, COL4A5, COX17, FKBPL, UGT2B4, GDF10, MEF2C, EPHB3, ZFPM2, HEY2, UGT2B15, GNS, IARS1, CYP2C9, ITGA1, PFN1, FN1, CDK1, TPM2, ADAM11, FGB, FBXL17, HOXA7, ING2, COMP, CDK2

Column: mmc7.xls-Supplementary_Data_7-Unnamed_73
Genes (26): SV2B, HOXD3, ITGB8, PTK2B, HEY1, AGRN, UGT2B17, COL24A1, COL8A2, DDX10, LMAN1, UBB, AMHR2, ACTG1, NOS1, SKP1, CYP2C18, ANG, CNN2, INHBA, PSMB10, SCRIB, CDKN1A, MFGE8, ITGA3, ATP5F1B

Column: mmc7.xls-Supplementary_Data_7-Unnamed_74
Genes (26): ANKRD1, COX6B1, UGT2B15, ITGB5, CNN3, FOSL2, NAP1L4, NPNT, UBA52, ITGA10, FOLR1, BSG, FBLN1, TNC, MMP14, CYP2D7, HRG, PSMF1, DAB2, GEMIN4, TAOK2, LAMA2, PCOLCE, SKP2, RSPO1, PSMD1

Column: mmc7.xls-Supplementary_Data_7-Unnamed_75
Genes (24): CASP14, FAT2, SERPINE1, MCM8, STYX, CYP2D6, NKTR, MYH9, PSMB11, HEY2, EMP3, TARS1, IGFBP7, ATP5F1C, COL11A1, HRAS, UBE2C, ACER2, JUN, DKK3, H1-1, COL4A6, COL6A5, AMIGO2

Column: mmc7.xls-Supplementary_Data_7-Unnamed_76
Genes (25): PSMB9, PLOD3, FBLN2, ATP6V1F, COL5A2, ITGA8, CCN3, CACNA1H, NPM1, CYP2E1, LAMC3, COL18A1, HABP2, MAX, MAFF, HMCN2, FBXL15, MDK, GLG1, ALDH18A1, NEXMIF, CORO1C, BASP1, PSMD2, NRROS
